Source: Rummagene, which extracts columns of genes from supplementary tables. Genes are given as human symbols even where the study used another organism, and not in the table's order.

Genes (10): CDK6 CCND1 SKP2 GAPDH PIK3CA ZNF655 CDK1 HMMR E2F1 AURKA
Column: DataSheet_2.docx-1-Antibody_Name
Caption: rehydration, repaired with sodium citrate buffer. After that, the tissues and primary antibodies ( **Table S1**)  Click here for additional data file

Genes (21): CCNB1 CDK6 CCNE2 SKP2 NEK2 AURKA HMMR E2F2 ESCO2 CDK2 CCNB2 CCNA1 PA2G4 ZNF655 SKA1 GAPDH PSMC3IP E2F1 NUSAP1 SKA2 CCNE1
Column: DataSheet_2.docx-4-Primer_Name
Caption: rehydration, repaired with sodium citrate buffer. After that, the tissues and primary antibodies ( **Table S1**)  Click here for additional data file

Paper: PMC8907887
